Paper: PMC10342084
Gene lists read by software from the paper's tables and supplementary files (Rummagene). Names were converted to human gene symbols, whatever the organism studied; row order is not kept.

Column: ijms-24-10463.pdf-1-Unnamed_2
Genes (34): ABCB11, ABCC9, AQP3, ARID1B, ARSB, ATP7B, ATRX, CANT1, CDC42BPB, COL11A2, COL17A1, COL1A1, COL4A3, DGKD, DPP10, F10, F9, FAAH2, FTHL17, GH2, HADHB, HOXA4, ITPR1, LBR, MFRP, MYOM1, PIK3C3, PLG, PRKACA, RYR2, SI, SLC7A10, SYT11, TRAF3
